Source: Rummagene, which extracts columns of genes from supplementary tables. Genes are given as human symbols even where the study used another organism, and not in the table's order.

Genes (7): WNT3, AKT2, THPO, PDGFB, VEGFA, FOSL1, FES
Column: gkn543.nxml--Gene
Caption: Comparison of thermodynamic data obtained from DSC and UV study performed in 10 mM sodium cacodylate buffer, pH 7.4, 100 mM KClVEGFWNT3PDGFBJUN BFESFOSL1c-KITAKT2THPO

Paper: PMC2553590
